Gene lists read by software from the paper's tables and supplementary files (Rummagene). Names were converted to human gene symbols, whatever the organism studied; row order is not kept.

Genes (5): C5, C3, C6, C4A, C7
Column: 2432-261X-3-0126.nxml--Unnamed_0
Caption: also reported the average pedicle length, mean transverse angulation, and sagittal angulation from C3-C7 (**Table 2**)  Morphology of CPS from C3-C7C3C4C5C6C7

Paper: PMC6690082
